Paper: PMC5715098 (part 2 of 5)
Gene lists read by software from the paper's tables and supplementary files (Rummagene). Names were converted to human gene symbols, whatever the organism studied; row order is not kept.

Column: 41467_2017_1193_MOESM7_ESM.xlsx-T2-T3-Unnamed_10
Caption: Next, we investigated transcriptional regulation of TF logics on their downstream genes. Supplementary Data **4**  Supplementary Data 4
Genes (64): BBS1, EIF5B, HSP90AA1, ALCAM, H4C3, FARSA, COL12A1, SFN, CFB, TRIP11, SH3BGRL2, RBM14, ENO2, ATP8B2, RAB26, HSPE1, S100P, PPRC1, WDR12, SLC17A5, TOPBP1, TRAP1, DSC2, PDLIM1, HSPA4L, CENPM, SAP18, UHRF1, CSRP1, PSRC1, BCAS1, PDCD11, IFRD2, WDR43, TP53INP1, GSTM3, BTG1, HSPA8, SGO2, TUBA1C, SUMF1, ST3GAL4, IGFBP4, PRRT3, FREM2, NCR3LG1, TM4SF4, KIF13B, CMYA5, DEGS2, ATOSA, BCKDHB, ESF1, MISP, NOL6, SMYD3, E2F1, UPF3B, PUS7, HES1, LRRC56, SPINK4, CENPE, MSX2

Column: 41467_2017_1193_MOESM7_ESM.xlsx-T2-T3-Unnamed_11
Caption: Next, we investigated transcriptional regulation of TF logics on their downstream genes. Supplementary Data **4**  Supplementary Data 4
Genes (55): RASGRP3, TRIM28, OCEL1, PHF19, ECHDC2, IFI6, TRIB3, OLFM1, CDCA3, EXOSC5, AHSA1, TUBG1, WDR74, CA5B, EXOSC9, STMN1, NEU1, AMTN, PMEPA1, BUB1, RHBDF1, SVOPL, CREB3L2, AUNIP, SUSD6, FARSA, H2AC20, TFF1, MLLT11, PROM2, MRPL17, PGAM5, DSC2, PPFIBP2, CDKN3, ERBB3, SSB, PRIM1, IL20, E2F2, CRIP1, FEZ2, CYP4B1, JUP, PKIB, SUMF1, EMG1, EGR1, EEF1E1, SELENBP1, TFF3, CXCR4, POLR3K, EFNA1, GLMP

Column: 41467_2017_1193_MOESM7_ESM.xlsx-T2-T3-Unnamed_12
Caption: Next, we investigated transcriptional regulation of TF logics on their downstream genes. Supplementary Data **4**  Supplementary Data 4
Genes (51): GINS3, DORIP1, FZD2, DNAJA1, HERC5, NDRG1, RUVBL1, AP1S2, S100A6, STC1, AUH, GPATCH4, HSPH1, FOXM1, CDC25C, AFMID, PDCD2L, POLE4, CCPG1, UBE2C, KRT80, EPHX2, SLC2A1, OPN3, MRPL17, SYF2, NEDD4L, WDR4, SLC20A2, CEP135, EIF2B3, SAP30, KIF14, COBLL1, RPRM, GMNN, RPP25, NUP107, NEIL3, NQO1, ZNF581, CKS1B, ACAA2, ISG15, E2F6, SYTL2, CDK5RAP2, MXD4, S100A14, CASP8AP2, SLC44A2

Column: 41467_2017_1193_MOESM7_ESM.xlsx-T2-T3-Unnamed_13
Caption: Next, we investigated transcriptional regulation of TF logics on their downstream genes. Supplementary Data **4**  Supplementary Data 4
Genes (47): HELLS, NEIL2, CLN3, EXOSC3, SLC25A15, TMEM59, GATA3, MYLIP, CYP2J2, SLC6A14, STIL, LMTK3, AFMID, VGF, CLMN, LYPD6, TRIM24, CCNB1, C6orf141, ENTPD1, FADS1, DCLRE1B, RNF207, BCKDHB, VCL, ATP2C2, HLA-E, GPR19, H2AC6, PRC1, MYO6, CEMIP2, SULF1, SERPINB1, EPHX2, ISOC1, CHRNA5, MUC1, ALCAM, EMG1, FHL2, RRM1, ACKR3, RAB11A, CGN, MCM7, PMPCB

Column: 41467_2017_1193_MOESM7_ESM.xlsx-T2-T3-Unnamed_14
Caption: Next, we investigated transcriptional regulation of TF logics on their downstream genes. Supplementary Data **4**  Supplementary Data 4
Genes (47): KIF15, SAT1, ENC1, MYO1B, PARP2, BCL6, HSP90AB1, KIF20A, CPEB4, ST3GAL4, TSPO, SPRY1, BAMBI, CCN2, KATNIP, CEP85, CEP135, ST8SIA4, HYOU1, EPAS1, SLCO2A1, GAS2L3, KLHL23, B3GALT4, ITM2B, COQ3, ANKRD37, ENTR1, RBM24, GALNT10, ADAMTSL5, DARS2, HCAR1, OCEL1, MISP, SMC3, STIP1, TSKU, TRIM28, RNF26, MCCC1, LRIG1, RUVBL1, CDC50A, PA2G4, DORIP1, ACAA2

Column: 41467_2017_1193_MOESM7_ESM.xlsx-T2-T3-Unnamed_15
Caption: Next, we investigated transcriptional regulation of TF logics on their downstream genes. Supplementary Data **4**  Supplementary Data 4
Genes (45): MCM2, ANKRD37, CCDC167, RFC5, PCSK1N, YPEL5, TARP, GREB1, GAS2L3, DHRS2, EPOR, RFC3, HOXC13, VGF, ZNF581, GRHL3, NOA1, WDR4, NUDT16, CPEB4, SIAH2, EIF2B3, FLVCR2, SYTL2, MCM10, TFF1, CTNND2, FAM216A, PMEL, CCN5, NOLC1, TK1, ATP6V0A4, ACAT2, TUBA1C, PINK1, COMMD7, RPL29, NDC80, KCNK12, MISP, LGALS1, ELAPOR1, MGP, SMAD3

Column: 41467_2017_1193_MOESM7_ESM.xlsx-T2-T3-Unnamed_16
Caption: Next, we investigated transcriptional regulation of TF logics on their downstream genes. Supplementary Data **4**  Supplementary Data 4
Genes (44): RRP9, HMGCL, CD46, IRF9, GART, MRPL12, TFRC, COLGALT1, CDC50A, PKIB, BCS1L, FAM107B, GLMP, NUDT16, UBL3, PXMP4, CYB5D2, TBC1D31, B3GALT4, MYADM, PARP9, EIF5A, DUSP1, SPC25, RSRC1, C9orf152, GINS2, NBEA, CRABP2, ELOVL5, SKP2, CYP4F11, PLK1, C3orf52, TMEM140, TROAP, NUP62CL, LYPD6, KIF23, GGH, DYNLRB2, DDIT4, CREB3L4, SLC25A19

Column: 41467_2017_1193_MOESM7_ESM.xlsx-T2-T3-Unnamed_17
Caption: Next, we investigated transcriptional regulation of TF logics on their downstream genes. Supplementary Data **4**  Supplementary Data 4
Genes (39): SIDT2, SLC3A2, GLMP, PNPLA7, RFC4, ZDHHC7, IFRD2, ABHD12, NPY1R, KIF14, BLNK, TUBB3, LYPD3, PPM1E, OLFM1, CEBPD, PPT1, KIF11, TSKU, NRBP1, CDC25A, SLC31A2, POLE, HSD3B7, ARHGEF19, MCM2, TUBA1A, RAB26, THBS4, RMI1, MSANTD3, ADM, CENPK, DHCR7, COL12A1, MYO6, KNSTRN, ZNF433, CENPF

Column: 41467_2017_1193_MOESM7_ESM.xlsx-T2-T3-Unnamed_18
Caption: Next, we investigated transcriptional regulation of TF logics on their downstream genes. Supplementary Data **4**  Supplementary Data 4
Genes (36): TOP2A, CLIP4, CCNDBP1, RPS6KA5, VAMP8, RFWD3, RPS15, KCNF1, PPM1K, LRIG1, RAB26, COQ3, TIMM21, WDCP, CCNA1, EPOR, TP53INP1, STMN1, SERPINB1, MND1, MEF2D, HSPA8, UCHL5, DNAJA1, PTGER4, PCDH19, PHIP, HERC5, MBD3, CDK6, MTHFD1L, ALYREF, DDAH2, NCOA7, CCT3, SMAD3

Column: 41467_2017_1193_MOESM7_ESM.xlsx-T2-T3-Unnamed_19
Caption: Next, we investigated transcriptional regulation of TF logics on their downstream genes. Supplementary Data **4**  Supplementary Data 4
Genes (33): NDC1, NDRG1, POLR3K, B3GALNT1, CIRBP, ELF3, RAI14, ABCE1, MCM2, KRT13, TYMS, RASGRP3, FAM217B, POLQ, MCM4, PSMC3, ARSD, DSN1, NCAPD2, KIF2C, TFRC, PRPF4, DSC2, ID1, CENPE, DKC1, CDK5RAP2, BMP7, NUDT5, NUDC, RGL2, ARHGAP12, UNKL

Column: 41467_2017_1193_MOESM7_ESM.xlsx-T2-T3-Unnamed_20
Caption: Next, we investigated transcriptional regulation of TF logics on their downstream genes. Supplementary Data **4**  Supplementary Data 4
Genes (31): SLC6A14, EBP, TPR, ABCC3, TEX30, TPX2, VGF, HROB, CD55, H3C10, C9orf152, TLE1, LIG1, TRAIP, LONRF2, ASPM, TMEM140, TEDC2, PPP1R15A, SFR1, RFC4, DOK7, TRAM2, RAD51C, ZMIZ1, PIR, NECTIN2, CIT, PACS1, MCM5, MSI2

Column: 41467_2017_1193_MOESM7_ESM.xlsx-T2-T3-Unnamed_21
Caption: Next, we investigated transcriptional regulation of TF logics on their downstream genes. Supplementary Data **4**  Supplementary Data 4
Genes (29): EDN1, PCNA, TIMM21, ENTPD1, LRRC56, CEP85, BCL6, RAPGEFL1, GGH, FKBP5, ZNF750, ZFYVE1, CDC20, DEPDC1B, ARHGAP19, MB, ANAPC7, SLC2A10, MDC1, NUP188, ABCA1, BATF, CORO1B, POLR2D, CCNG2, E2F1, GREB1, CBR3, CKS2

Column: 41467_2017_1193_MOESM7_ESM.xlsx-T2-T3-Unnamed_22
Caption: Next, we investigated transcriptional regulation of TF logics on their downstream genes. Supplementary Data **4**  Supplementary Data 4
Genes (26): KIF11, RRAS, LRP10, KHK, KNL1, INSIG1, MCUB, POLD1, C1QBP, TOR3A, SUOX, SPC25, TUBA1A, PPL, MIS18BP1, DNMT1, DMRTA1, PKMYT1, SCARB2, ADISSP, ARHGEF19, PPM1K, MIDEAS, CACYBP, PHGDH, CBR3

Column: 41467_2017_1193_MOESM7_ESM.xlsx-T2-T3-Unnamed_23
Caption: Next, we investigated transcriptional regulation of TF logics on their downstream genes. Supplementary Data **4**  Supplementary Data 4
Genes (22): FBN2, CENPE, CKLF, CYP4F11, SLC44A2, KIF13B, NUCLEOLIN, CENPF, ESPL1, PRKCH, CLDN7, ATAD3A, PIMREG, CIT, RMI2, GEMIN6, PPM1K, PNN, GPRIN1, ABCC5, SFR1, STIP1

Column: 41467_2017_1193_MOESM7_ESM.xlsx-T2-T3-Unnamed_24
Caption: Next, we investigated transcriptional regulation of TF logics on their downstream genes. Supplementary Data **4**  Supplementary Data 4
Genes (23): MTFR2, E2F7, CDKN2B, BTG1, SDF2L1, H2AZ1, CCNB2, GSTT1, CPAP, TBC1D2, RACGAP1, TYMS, TTF2, C6orf141, KIF23, CTDSP2, SPAG5, ST3GAL1, RANBP1, HBP1, GEMIN4, IPO4, MRPL17

Column: 41467_2017_1193_MOESM7_ESM.xlsx-T2-T3-Unnamed_25
Caption: Next, we investigated transcriptional regulation of TF logics on their downstream genes. Supplementary Data **4**  Supplementary Data 4
Genes (21): AHSA1, SSRP1, CENPU, ANLN, PFAS, DONSON, PLEKHA6, SLC3A2, CFAP206, VPS37D, SH3BGRL2, CCNA1, C5orf34, SGK3, ASPM, C6orf141, RNF144B, TROAP, POLE2, ARNT, PGAM5

Column: 41467_2017_1193_MOESM7_ESM.xlsx-T2-T3-Unnamed_26
Caption: Next, we investigated transcriptional regulation of TF logics on their downstream genes. Supplementary Data **4**  Supplementary Data 4
Genes (19): ABHD5, CCNA2, MPPED2, MRTO4, TAGLN2, CDC7, MIS18A, TICRR, FLOT1, MKI67, WDR74, NUP188, HSP90AA1, MICB, CEBPD, ANAPC7, RAP1GAP, BUB1, HMMR

Column: 41467_2017_1193_MOESM7_ESM.xlsx-T2-T3-Unnamed_27
Caption: Next, we investigated transcriptional regulation of TF logics on their downstream genes. Supplementary Data **4**  Supplementary Data 4
Genes (18): NCR3LG1, DDX10, GEMIN6, TPD52L1, CCNG1, TGIF2, POLA2, PRC1, MSI2, RAD54L, LMNB1, AFMID, H2BC9, BOP1, RAD54B, DHX9, RGL2, DARS2

Column: 41467_2017_1193_MOESM7_ESM.xlsx-T2-T3-Unnamed_28
Caption: Next, we investigated transcriptional regulation of TF logics on their downstream genes. Supplementary Data **4**  Supplementary Data 4
Genes (17): POLD1, SPAG5, ARID5B, RBM24, KIF11, TMEM97, TAF5, VMP1, GATA3, SLC10A3, NRM, RFX5, ERRFI1, SNRPA1, SDF2L1, UBE2T, CAPN5

Column: 41467_2017_1193_MOESM7_ESM.xlsx-T2-T3-Unnamed_29
Caption: Next, we investigated transcriptional regulation of TF logics on their downstream genes. Supplementary Data **4**  Supplementary Data 4
Genes (15): SGK1, C9orf152, TOP2A, TRIB3, SNRPA, METTL27, ZMIZ1, POLD2, PDSS1, H2BC9, PNN, BOLA3, NUP93, CDCA2, POLE

Column: 41467_2017_1193_MOESM7_ESM.xlsx-T2-T3-Unnamed_30
Caption: Next, we investigated transcriptional regulation of TF logics on their downstream genes. Supplementary Data **4**  Supplementary Data 4
Genes (17): NUDT1, MTHFD1, KATNIP, NCOA3, TNFRSF11B, SLCO2A1, MTFR2, CDCA3, SGSM2, NABP2, CTSV, NUP107, POLR3K, KIF5B, PASK, AURKB, H2AZ1

Column: 41467_2017_1193_MOESM7_ESM.xlsx-T2-T3-Unnamed_31
Caption: Next, we investigated transcriptional regulation of TF logics on their downstream genes. Supplementary Data **4**  Supplementary Data 4
Genes (16): RHOBTB3, CCNB2, KIAA0513, YIPF1, TMPRSS2, NDC1, HELLS, ATP5MC1, MXD3, HYOU1, RNASEH2A, GRAMD1A, RHBDF1, CEP55, UCHL5, ABHD5

Column: 41467_2017_1193_MOESM7_ESM.xlsx-T2-T3-Unnamed_32
Caption: Next, we investigated transcriptional regulation of TF logics on their downstream genes. Supplementary Data **4**  Supplementary Data 4
Genes (15): POLA2, SPDL1, NUDT1, GLA, HSPE1, HMMR, UBL3, NUP155, DDX39A, IQGAP3, TSPAN1, SLC11A2, MLH1, NEIL2, SELENOP

Column: 41467_2017_1193_MOESM7_ESM.xlsx-T2-T3-Unnamed_33
Caption: Next, we investigated transcriptional regulation of TF logics on their downstream genes. Supplementary Data **4**  Supplementary Data 4
Genes (12): BRI3BP, H2AC17, TAF5, CENPO, LYAR, CKAP2L, COQ2, ITGB2, DTYMK, NHLRC2, EFNB3, PPFIBP2

Column: 41467_2017_1193_MOESM7_ESM.xlsx-T2-T3-Unnamed_34
Caption: Next, we investigated transcriptional regulation of TF logics on their downstream genes. Supplementary Data **4**  Supplementary Data 4
Genes (12): CCNA2, OVOL2, THOC5, NFU1, ELOVL2, PMP22, PFKP, CHEK1, FBXL6, CAMK2N1, TTK, IFIT1

Column: 41467_2017_1193_MOESM7_ESM.xlsx-T2-T3-Unnamed_35
Caption: Next, we investigated transcriptional regulation of TF logics on their downstream genes. Supplementary Data **4**  Supplementary Data 4
Genes (11): SSB, CDCA5, ZNF217, NCOA7, TM4SF1, PRSS23, PDXP, H2BC9, RPA1, HELLS, CRABP2

Column: 41467_2017_1193_MOESM7_ESM.xlsx-T2-T3-Unnamed_36
Caption: Next, we investigated transcriptional regulation of TF logics on their downstream genes. Supplementary Data **4**  Supplementary Data 4
Genes (10): FUCA1, E2F8, GMNN, DHRS3, SMC2, TUBA1C, CSE1L, CSTA, SAAL1, CTDSP2

Column: 41467_2017_1193_MOESM7_ESM.xlsx-T2-T3-Unnamed_37
Caption: Next, we investigated transcriptional regulation of TF logics on their downstream genes. Supplementary Data **4**  Supplementary Data 4
Genes (10): ST8SIA4, SNRPA, PAICS, CENPP, SMYD3, FEN1, PIM1, FIGNL1, WDR4, KPNA2

Column: 41467_2017_1193_MOESM7_ESM.xlsx-T2-T3-Unnamed_38
Caption: Next, we investigated transcriptional regulation of TF logics on their downstream genes. Supplementary Data **4**  Supplementary Data 4
Genes (10): CTPS1, PLK1, MRPL12, PIM1, PPP1R3C, RAB20, RERG, KIF5B, SMC3, CTNNBIP1

Column: 41467_2017_1193_MOESM7_ESM.xlsx-T2-T3-Unnamed_39
Caption: Next, we investigated transcriptional regulation of TF logics on their downstream genes. Supplementary Data **4**  Supplementary Data 4
Genes (10): SMC4, ECT2, TMEM59, ARMC7, PHGDH, DEPTOR, FZD2, LRATD2, CHPT1, SACK1D

Column: 41467_2017_1193_MOESM7_ESM.xlsx-T2-T3-Unnamed_40
Caption: Next, we investigated transcriptional regulation of TF logics on their downstream genes. Supplementary Data **4**  Supplementary Data 4
Genes (9): ISOC1, RND1, HSPA4L, CHAF1B, NPNT, KIF20A, SRM, MPHOSPH9, RFC5

Column: 41467_2017_1193_MOESM7_ESM.xlsx-T2-T3-Unnamed_41
Caption: Next, we investigated transcriptional regulation of TF logics on their downstream genes. Supplementary Data **4**  Supplementary Data 4
Genes (8): CXCL8, UPF3B, RHOBTB3, ORC1, IFI35, RECQL4, NUCLEOLIN, RPF2

Column: 41467_2017_1193_MOESM7_ESM.xlsx-T2-T3-Unnamed_42
Caption: Next, we investigated transcriptional regulation of TF logics on their downstream genes. Supplementary Data **4**  Supplementary Data 4
Genes (7): DTYMK, SLC12A2, ALDH1A3, CCDC14, DNAJC9, CEMIP2, VASN

Column: 41467_2017_1193_MOESM7_ESM.xlsx-T2-T3-Unnamed_43
Caption: Next, we investigated transcriptional regulation of TF logics on their downstream genes. Supplementary Data **4**  Supplementary Data 4
Genes (6): ZWINT, ADCY3, ATAD2, HLA-E, ZNF358, DHX9

Column: 41467_2017_1193_MOESM7_ESM.xlsx-T2-T3-Unnamed_44
Caption: Next, we investigated transcriptional regulation of TF logics on their downstream genes. Supplementary Data **4**  Supplementary Data 4
Genes (7): CXCR4, CCDC34, ZNF581, CEP152, VRK1, JPH1, RPA1

Column: 41467_2017_1193_MOESM7_ESM.xlsx-T2-T3-Unnamed_45
Caption: Next, we investigated transcriptional regulation of TF logics on their downstream genes. Supplementary Data **4**  Supplementary Data 4
Genes (7): CLN3, ACSS1, DEGS2, LRR1, NFU1, UQCC2, LONRF2

Column: 41467_2017_1193_MOESM7_ESM.xlsx-T2-T3-Unnamed_46
Caption: Next, we investigated transcriptional regulation of TF logics on their downstream genes. Supplementary Data **4**  Supplementary Data 4
Genes (7): EXO1, SMC2, CDT1, UBE2H, BLM, TFF3, ERMP1

Column: 41467_2017_1193_MOESM7_ESM.xlsx-T2-T3-Unnamed_47
Caption: Next, we investigated transcriptional regulation of TF logics on their downstream genes. Supplementary Data **4**  Supplementary Data 4
Genes (7): PRIM1, CMSS1, GPR68, PARP2, TIMELESS, SLC39A6, SULF1

Column: 41467_2017_1193_MOESM7_ESM.xlsx-T2-T3-Unnamed_48
Caption: Next, we investigated transcriptional regulation of TF logics on their downstream genes. Supplementary Data **4**  Supplementary Data 4
Genes (7): XRCC3, PCLAF, PLK4, ACAD11, CCN2, NEIL3, LRRC51

Column: 41467_2017_1193_MOESM7_ESM.xlsx-T2-T3-Unnamed_49
Caption: Next, we investigated transcriptional regulation of TF logics on their downstream genes. Supplementary Data **4**  Supplementary Data 4
Genes (7): SGO1, MYADM, SLC19A1, MAD2L2, TK1, CEP85, PRRT3

Column: 41467_2017_1193_MOESM7_ESM.xlsx-T2-T3-Unnamed_50
Caption: Next, we investigated transcriptional regulation of TF logics on their downstream genes. Supplementary Data **4**  Supplementary Data 4
Genes (7): RAD51AP1, NRM, PACSIN1, BCL2, PCP4, CAPN9, PSMD1

Column: 41467_2017_1193_MOESM7_ESM.xlsx-T2-T3-Unnamed_51
Caption: Next, we investigated transcriptional regulation of TF logics on their downstream genes. Supplementary Data **4**  Supplementary Data 4
Genes (7): BLMH, TSC22D3, NCAPG, HYLS1, PLK1, ZNF467, TCF19

Column: 41467_2017_1193_MOESM7_ESM.xlsx-T2-T3-Unnamed_53
Caption: Next, we investigated transcriptional regulation of TF logics on their downstream genes. Supplementary Data **4**  Supplementary Data 4
Genes (5): ISOC1, SSRP1, DNAJA1, TUBB, IRF9

Column: 41467_2017_1193_MOESM7_ESM.xlsx-T2-T3-Unnamed_54
Caption: Next, we investigated transcriptional regulation of TF logics on their downstream genes. Supplementary Data **4**  Supplementary Data 4
Genes (5): BUB1B, ARHGAP33, TICRR, CCT3, SLC16A5

Column: 41467_2017_1193_MOESM7_ESM.xlsx-T2-T3-Unnamed_55
Caption: Next, we investigated transcriptional regulation of TF logics on their downstream genes. Supplementary Data **4**  Supplementary Data 4
Genes (5): NDC80, OCEL1, ARHGAP19, SAP30, MCM7

Column: 41467_2017_1193_MOESM8_ESM.xlsx-T1-T2-Unnamed_6
Caption: all the predicted logics during the three stages of the CM differentiation (Supplementary Data **5**)  Supplementary Data 5
Genes (90): PHC1, GATA4, BASP1, TYRO3, THBS4, SCNN1A, HSD17B8, CUZD1, CLDN3, PLA2G3, ARL2BP, SLC27A2, PRDM14, HAND1, USP44, BMP4, CHGA, GJA1, NKX2-5, SYT4, LMNA, TLCD3B, HSPA2, CDC20, THBS2, ARID3B, INHBE, KIF1A, EPDR1, GABRP, THY1, MESP1, SYT11, OCIAD2, C6orf136, CRABP1, TNNI3K, FBXO28, SPP1, TENT5B, ALPL, PELI2, LDB2, CLDN10, COX14, LRRN1, SCG5, SLC7A1, PYGL, CREG1, TUBB2B, ZIC3, FIRRM, PPM1E, HTATIP2, CHST4, DPPA4, ECHDC3, MYOZ2, PIM2, CASQ2, CGN, KNTC1, PDZD4, RRAGD, MEF2C, TNNI3, ZIC2, DIAPH2, MYB, NOCT, CXCL6, CKMT1A, RANBP1, GULP1, MEIS1, CAMKV, GAL, GRPR, ZFP42, DUSP16, ZNF721, CDC50B, HAND2, DACT1, GPM6B, MYOM1, TRIM71, PAK1, ENO1

Column: 41467_2017_1193_MOESM8_ESM.xlsx-T1-T2-Unnamed_7
Caption: all the predicted logics during the three stages of the CM differentiation (Supplementary Data **5**)  Supplementary Data 5
Genes (99): TSPAN33, NMU, PTMA, SYT11, GULP1, PCDH18, MAP3K20, VGF, EML4, CCL2, CASQ2, RAC3, JUN, CGN, USP9X, ATP6V1G2, RANBP1, C1orf105, S100A16, CTSC, GAL, ACTN3, PCSK5, FRAT2, UCHL1, MAL2, CKMT2, CHGA, TSPAN7, SYT13, DIAPH2, MSRB2, CEBPZ, CSRP3, HSPA1A, FBXO28, ZIC2, MEIS1, GRPR, PELI1, CLDN10, RFWD3, ITGA10, CDS1, MEF2C, PIPOX, SNTB1, HSPB7, SNCA, NELL2, ENO2, DENND11, AFP, TKT, ECHDC3, CCN1, SOX2, APOC1, PRDM14, SOX3, PTPRZ1, LUM, DGLUCY, CST1, BUB1, BAIAP2L2, NOCT, STC2, JARID2, RPRM, PLA2G3, OSBPL10, FHL1, GPX3, FOS, LRIG1, CRABP1, SHMT2, AHNAK, PTTG1, DUSP16, MLPH, GADD45A, FIRRM, NAT10, CAMKV, NNAT, FZD4, ZFP42, RND2, PPP3CC, TENT5B, KLF9, ARL2BP, PMEL, PGM2L1, CNIH4, FYCO1, RAB8B

Column: 41467_2017_1193_MOESM8_ESM.xlsx-T1-T2-Unnamed_8
Caption: all the predicted logics during the three stages of the CM differentiation (Supplementary Data **5**)  Supplementary Data 5
Genes (86): SFRP2, SHMT2, CNIH4, NFIB, ECHDC3, C3orf52, GUCA1A, DDAH1, TSPAN33, RGMA, FST, EPHA1, SLC29A1, MGST1, CLDN3, CDC20, RAB25, PMAIP1, AARS1, NNMT, PLEKHA4, SORBS2, SCG2, LRP8, KIF15, PLA2G3, NRIP3, MYBPHL, SEPHS1, SLC1A5, ITGA10, KCNK12, MYH7B, ADM, TMEM178A, CKMT1B, APOC1, CNTNAP2, TLCD3B, CHGA, COQ3, TGFB1I1, NOCT, LRIG1, RAB31, SLC35F2, CNMD, ADPRHL1, ARID3B, GPX3, SLC44A1, CSRP3, LITAF, CDKN1A, PELI2, EMP1, SLC25A12, TP53INP2, SCNN1A, SCGB3A2, TBC1D9, ACTN3, DTNA, AASS, COL3A1, TTLL12, H4C8, LIN28B, PALLD, VSNL1, MSRB2, ADGRG5, GABARAPL2, PMEL, AUTS2, CEBPZ, GLS, SMARCD3, SDHA, CDCA7, TAP1, KLF9, LRRC17, SNTB1, CKS2, MOAP1

Column: 41467_2017_1193_MOESM8_ESM.xlsx-T1-T2-Unnamed_9
Caption: all the predicted logics during the three stages of the CM differentiation (Supplementary Data **5**)  Supplementary Data 5
Genes (84): EGFL8, TP53INP2, ADM, VSNL1, GNPDA1, MYOM2, MYL9, MARCKSL1, MMP1, PPP1R1A, DPYSL3, HAS2, ITGB1BP2, DNAJB9, CKMT1A, HESX1, SF3A3, CLDN10, OVOL2, SLC25A4, PON2, CDC20, RGMA, MAL2, HSPB8, INAVA, MEIS2, HES4, PTBP3, SEMA6A, DHCR24, NELL2, PINK1, EPHA1, RAB25, ATP1B4, SH3GL2, NDUFB3, CYP2S1, OSBPL10, MAD2L2, C1orf53, CD9, POU5F1, TUBB2A, COL16A1, PLAGL1, LMNB2, LAMA4, GPC1, GMDS, ARID5B, CCM2L, RHBDL3, IFITM1, PELI2, PLAU, MYOM1, KLHL13, LDB2, MB, RND2, SLC25A19, HSPB1, LRRC17, ZNF721, GNA14, ZIC2, IL1B, COQ3, RCOR3, RCC2, CDC42EP5, EEF1A2, TLCD1, PDE4D, KLF9, ATP2B4, GPT2, TIPE3, LGALS1, A2M, CDCA5, GBE1

Column: 41467_2017_1193_MOESM8_ESM.xlsx-T1-T2-Unnamed_10
Caption: all the predicted logics during the three stages of the CM differentiation (Supplementary Data **5**)  Supplementary Data 5
Genes (75): ZBTB3, LRRN1, SCNN1A, JARID2, CDH10, GUCA1A, HSD17B8, SEMG1, PLEKHA7, FGF2, APRT, ASPM, ANGPT2, PDHA1, GABRB3, OVOL2, APOA2, TLCD1, STK39, NPM3, TMEM51, TFAP2C, BASP1, PYGB, E2F5, NT5E, SERPINE1, ANXA6, AQP10, H2BC21, GMDS, DCP2, ALDOC, SOX13, USP44, OAF, HLA-DOA, FBLN2, PDLIM7, FHL2, RCOR3, CREG1, NPY, TMEM97, SCG2, SLC39A14, SLC25A19, PCOLCE2, FLNC, PLK4, C1GALT1, FGF9, SALL4, MB, CYP2S1, RASGRP3, MLF1, MYOZ3, DENND11, DHCR24, CMYA5, SIX4, COL3A1, CST3, PTGS2, PRKAG2, VSNL1, MFN2, MAP7, SLC7A3, RCC2, THBS4, CTSV, EPAS1, SLC1A3

Column: 41467_2017_1193_MOESM8_ESM.xlsx-T1-T2-Unnamed_11
Caption: all the predicted logics during the three stages of the CM differentiation (Supplementary Data **5**)  Supplementary Data 5
Genes (72): RAB31, ATP2B4, SYT4, KRT8, LRRC39, MAOA, VWF, GPC4, ANGPT2, GRTP1, COX7B, IL17D, PEA15, PNCK, LPL, CRIP1, MYBPC3, COX14, LGALS3BP, TMEM97, CTSC, SMARCC1, SLC39A14, SLC30A3, LIX1, COBL, SINHCAF, BMP5, GLDC, CGN, IL6, GP1BB, TYRP1, APRT, ENO2, ITGAV, ALDH18A1, STMN2, MARVELD3, MT1F, PLS1, GATAD2A, HENMT1, PTTG1, MEIS2, PRICKLE2, ISOC1, TRIM63, NUSAP1, IQGAP2, SLC7A1, PLOD2, RAC3, SSH2, MRAS, HSPB8, PLN, CHGA, KBTBD8, ADPRHL1, PRRX2, CELSR3, CDCA7L, HAPLN1, SYT6, DNMT3B, RARRES2, TUBB2A, HAS2, FHOD3, CCDC3, SH3GL2

Column: 41467_2017_1193_MOESM8_ESM.xlsx-T1-T2-Unnamed_12
Caption: all the predicted logics during the three stages of the CM differentiation (Supplementary Data **5**)  Supplementary Data 5
Genes (65): SLN, MASP1, HSPA1A, TWIST1, TMOD1, MYL7, LMTK3, ITGA11, AMHR2, SNAP91, SLC44A1, BPNT2, CEBPZ, GLIPR1, HOXA5, JAZF1, SERPINE1, PGAM2, FKBP11, MICAL2, FAM89B, DUSP3, ZBTB3, PDLIM5, TSPAN7, PRRX1, PFAS, NUP160, DUSP26, CHST13, SOX21, HLA-B, TLCD1, NPTX2, LGALS3, HTATIP2, CAD, ISL1, SLC11A2, TCF7L1, APOA2, MSX1, GATA5, EMP1, CREG1, SF3A3, SLC7A5, FRAT2, TTYH1, FOXA3, BMPR2, FAP, SFRP1, PLAT, TCEAL2, COL13A1, TRIM71, FIRRM, ITGB1BP2, SCG3, GPR160, KCNG3, CYB5R3, SOX13, RGL1

Column: 41467_2017_1193_MOESM8_ESM.xlsx-T1-T2-Unnamed_13
Caption: all the predicted logics during the three stages of the CM differentiation (Supplementary Data **5**)  Supplementary Data 5
Genes (56): TNFRSF12A, NPPA, MSRA, NUSAP1, SCG3, PNCK, KCNG3, MATK, SLC39A14, VCAM1, RELN, LOX, BOP1, ADAMTS9, PROS1, APOA1, ATP1A2, IMPA2, KLHL41, MAD2L2, CLDN7, PPM1H, SEMA6A, NNMT, SNCA, MEF2C, MYH7B, CHD7, SOCS2, RRAD, CTSC, SALL2, TNC, FLRT3, C1orf105, CRABP1, PRRX2, CHST6, ARL6IP5, TM4SF1, PLPP2, LGALS3, SLC15A3, CYB5R3, LIN9, PKP2, PLEKHA6, GAD1, FLNC, CORIN, MYLK, SELENOM, NPM3, LIX1, ABRACL, ADM

Column: 41467_2017_1193_MOESM8_ESM.xlsx-T1-T2-Unnamed_14
Caption: all the predicted logics during the three stages of the CM differentiation (Supplementary Data **5**)  Supplementary Data 5
Genes (54): SLC39A2, PLEKHA6, SRPX, OAF, IQGAP2, LIMS2, PON2, GNG4, LGALS3, HSPA1A, GBE1, THBS1, CEBPZ, CDS1, POLR3G, SOCS2, PAPSS2, BMP5, EFHD1, EOMES, MYBPHL, MYL3, MSRB2, HLA-DOA, LAMP5, LIX1, MAP7, CHEK1, FRMD5, LMTK3, CAP2, NREP, NANOG, FTH1, EPB41L3, RAB38, AUTS2, RHBDL3, PTBP1, ETV4, PLPP7, TOP2A, SORBS2, EML4, NMI, UGP2, CRIP1, SMYD1, HES4, DNAJA4, FASN, ACACB, GLS, TSPAN7

Column: 41467_2017_1193_MOESM8_ESM.xlsx-T1-T2-Unnamed_15
Caption: all the predicted logics during the three stages of the CM differentiation (Supplementary Data **5**)  Supplementary Data 5
Genes (49): PLAAT1, COL9A2, KIF26B, AMHR2, MSRB2, RRAS, PRICKLE2, RIPPLY3, PCDH19, TUBB3, IGFBP2, HMGCR, EPAS1, ARL6IP5, P2RX1, MDH1, FOS, MGST2, ARID3A, JADE1, SDHD, CHST6, RBM38, TGM2, SEPHS1, KLHL22, RHOC, PPM1H, SLC1A3, SMPDL3B, PPP1R1A, FSD2, VAMP8, PITX1, DTNA, CLDN10, COL16A1, GPR176, SFRP2, ISL1, IMPDH2, PRRX1, NPTX2, C3orf52, FST, MYH7B, HAPLN1, CHEK1, PLXDC2

Column: 41467_2017_1193_MOESM8_ESM.xlsx-T1-T2-Unnamed_16
Caption: all the predicted logics during the three stages of the CM differentiation (Supplementary Data **5**)  Supplementary Data 5
Genes (46): RRAS2, MYOZ3, TSPAN6, NREP, OTX2, SUPT16H, NDN, AUTS2, PIM2, GP1BB, NKD1, JAZF1, TMEM255A, DNAJB9, ROR2, BUB1, HES4, CAVIN1, TRIM55, DSC2, H2AC6, DGKI, TTF2, FABP3, CAP2, EML4, PYGB, PRPS2, VCAM1, GNA14, GEM, HLA-A, ANKRD1, HBEGF, ACO2, PFAS, SPRYD3, VGF, SOX17, GPM6B, PAM, ATP5MC1, NFIX, TYRO3, HDAC1, MACROH2A2
